Paper: PMC11347318
Gene lists read by software from the paper's tables and supplementary files (Rummagene). Names were converted to human gene symbols, whatever the organism studied; row order is not kept.

Column: fimmu-15-1420208.nxml-Table_1-Gene
Genes (24): AIF1 CCL5 CCR9 CCT8 CPA5 CST3 EGR1 ETS2 FGFBP2 GADD45B GADD45G GZMA GZMB GZMH IER2 IFNG MKI67 NKG7 NOG OR11G2 PRF1 REG4 RRM2 TOP2A

Column: Datasheet1.xlsx-Table_D-Unnamed_1
Genes (348): ADGRG1 ADRB2 AIF1 ALOX5AP ANKRD28 ANXA1 APBA2 APOBEC3G AQP3 AREG ASAP3 ASCL2 ASF1B ASPM AVP BAK1 BCL2A1 BIK C12orf75 C1QA C1QB C20orf204 CA2 CADM1 CALR CAVIN2 CCL20 CCL3 CCL3L1 CCL4 CCL4L2 CCL5 CCNA2 CCNB1 CCNB2 CCR10 CCR9 CCT8 CD160 CD1C CD1E CD300A CD38 CD52 CD59 CD69 CD83 CD8A CDC20 CDC25B CDCA7 CDCA8 CDK1 CDKN1A CDKN3 CDO1 CDT1 CENPA CENPF CENPK CENPM CENPU CENPW CFAP95 CFL2 CH25H CHI3L2 CHPT1 CKS2 CLIC3 CLSPN CLU CMC1 COL9A3 COMMD5 COXFA4L3 CPA5 CRYBG1 CST3 CST7 CTDSPL CTNNAL1 CTSW CX3CR1 CXCL8 DDX3Y DERL3 DLGAP5 DNAJB11 DNTT DUSP1 DUSP2 EFHD2 EGR1 EGR3 EGR4 EIF1AY ELL2 ENHO ERAP2 ESR2 ETS2 F13A1 FABP5 FBXO5 FCER2 FCGR3A FCRL3 FCRL6 FEN1 FERMT3 FGFBP2 FHIT FKBP11 FOS FOXM1 FTH1 GADD45B GADD45G GAS6 GINS2 GNG11 GNLY GOLGA8B GP1BB GP9 GPR42 GSTM3 GZMA GZMB GZMH GZMK H1-5 H2AC11 H2AC12 H2AC14 H2AC16 H2AC17 H2AC6 H3C10 H3C8 HBA1 HBA2 HBB HBD HDC HLA-DPA1 HLA-DPB1 HLA-DQA1 HLA-DQA2 HLA-DRA HLA-DRB5 HMMR HOPX HPGD HSPA5 IDO1 IER2 IER3 IER5 IFIT2 IFITM3 IFNG IL32 IL6R IRF8 ITGA2B ITGB1 ITM2C JCHAIN JUN KDM5D KIF11 KIF23 KIF4A KLF9 KLRB1 KLRC2 KLRC3 KLRD1 KLRF1 KLRG1 KRT5 LAIR2 LAPTM4B LCN8 LGALS2 LGALS3 LILRA4 LILRA5 LIME1 LIMS1 LOC102724023 LOC102724594 LOC102724971 LPCAT1 LTB MAF MAFB MAFF MANF MAP3K7CL MAP3K8 MARCHF2 MAX MBOAT2 MCM2 MCM5 MCM7 MELK MGP MKI67 MME MPIG6B MRC1 MS4A1 MS4A2 MS4A3 MT1E MT2A MYBL2 MYC MYDGF MYOM2 MZB1 NCOA4 NFKBIA NFKBID NKG7 NMRK1 NOG NPDC1 NR4A1 NR4A2 NR4A3 NRGN NT5C3A NT5DC2 NUSAP1 OAZ1 ODC1 OR11G2 OST4 PCLAF PCNA PDIA4 PDIA6 PDLIM1 PERP PF4 PGRMC1 PHLDA1 PLA2G12A PLAAT2 PLAC8 PLEK PLK1 PNMA8B PPBP PPIB PPM1K PPP1R15A PRDM1 PRF1 PRKAR2B PRSS2 PRSS57 PTGDS PYHIN1 REG4 RETN RGS1 RGS10 RGS18 RHOB RPL39L RPN1 RPS4Y1 RRM2 RTKN2 S100A8 S100A9 S100B SAMSN1 SCGB3A1 SDC1 SDF2L1 SEC11C SERPINF1 SERTAD1 SHCBP1 SIRAL2 SKA1 SLC2A14 SLCO3A1 SMC2 SMIM5 SNRNP25 SOX4 SPACA3 SPARC SPATC1L SPON2 SSR3 STMN1 SYNGR1 TAGLN2 TCF4 TCL1A TGFBR3 TIGIT TK1 TMEM176B TMEM273 TMSB4X TNF TNFAIP3 TNFRSF17 TNFRSF1B TOP2A TPM1 TPM2 TPM4 TPSB2 TREML1 TSPAN13 TTC38 TUBA1C TUBB1 TXNDC5 TYMS UBE2C UCHL5 UGCG UHRF1 USP53 USP9Y UTY VASH2 VWF WFDC2 XBP1 XCL2 YBX3 YWHAH ZFY ZNF331 ZWINT

Column: Datasheet1.xlsx-Table_E-Unnamed_1
Genes (259): ABTB3 AHR ALOX5AP ANXA1 ANXA4 APOBEC3A AREG ATF3 AVP BASP1 BLK BTBD8 BTN3A2 C11orf96 C12orf75 C1QA C1QB C1orf162 C20orf204 CAPG CCDC69 CCDC88A CCL3 CCL3L1 CCL4 CCL4L2 CCL5 CCR9 CCT8 CD160 CD1C CD3G CD52 CD59 CD63 CD74 CD79A CD79B CD83 CD8A CD8B CDC42EP3 CDC73 CEACAM3 CENPF CENPK CEP290 CES1 CFAP95 CH25H CHI3L2 CHPT1 CIBAR1 CLEC10A CLIC3 CLU COTL1 COXFA4L3 CPA5 CPSF1 CPVL CRIP1 CST3 CST7 CXCL1 CXCL10 CXCL8 CXCL9 CXCR2 CXCR4 DDX3Y DEK DKC1 DNTT DUSP1 DUSP2 DUSP4 DYNLT3 EGR1 EIF1AY ELL2 EREG ESR2 ESYT2 F13A1 FABP5 FCER1G FCGR2B FCGR3A FCN1 FCRL5 FFAR2 FGL2 FMNL1 FOS GADD45B GADD45G GAS2L3 GATD3 GCC2 GNLY GPAT2 GPR42 GZMA GZMB GZMH GZMK HBA1 HBA2 HBD HDC HES1 HES4 HLA-DPA1 HLA-DPB1 HLA-DQA1 HLA-DQA2 HLA-DQB1 HLA-DRA HLA-DRB1 HLA-DRB5 HOPX HPGD HSP90AB1 HSPA1B ID2 ID3 IER2 IER3 IFI27 IFIT2 IFIT3 IFITM3 IFNG IGFBP6 IGL IGSF6 IKZF3 IL13RA1 IL1B IL32 IL7R IRF2BP2 ITGA4 ITGB1 JCHAIN JUN JUNB KCNMA1 KDM5D KLF6 KLRB1 KLRF1 KRT5 LAIR2 LDLRAD4 LGALS1 LGALS2 LILRA5 LPL LRRN3 LRTM3 LTB LYAR LYPD2 LYZ MAFB MARCKS MARCKSL1 MEF2C MGP MIA2 MNDA MRC1 MRPL36 MS4A1 MS4A2 MS4A3 MS4A6A MSC MSLN MT1E MT2A MYADM MYOM2 NCAPG2 NDUFV2 NFKBIA NKG7 NR4A1 NR4A2 OR11G2 OTULIN P2RY13 PDE4D PDGFA PDLIM1 PHACTR1 PIM3 PKIB PLD4 PMAIP1 POLR1F PRF1 PRSS2 PTGDS PTX3 PUM1 QPCT RAB34 RAD51D RETN RGCC RGS1 RNASE6 RND1 RPL22L1 RPL39L RPS4Y1 S100A8 S100A9 S100B SAMD3 SAT1 SCGB3A1 SDC1 SGK1 SIRAL2 SIRPG SNU13 SOX4 SPACA3 SYNCRIP TAF9 TAMALIN THBS1 TIMM13 TMEM107 TMEM176B TNF TNFAIP3 TPSB2 TXN TXNIP TYROBP UBE2E1 USP53 USP9Y UTY VAMP5 VMO1 VWF WFDC2 XCL1 XCL2 YBX3 ZBTB16 ZFY ZNF683
